Paper: PMC4121887
Gene lists read by software from the paper's tables and supplementary files (Rummagene). Names were converted to human gene symbols, whatever the organism studied; row order is not kept.

Column: main.nxml--Gene_name
Caption: IFITM2 and IFITM3 present at baseline in most primary and transformed cells (Table 2, **Table 3**)  Human CD225 protein superfamily membersIFITM1IFITM2IFITM3IFITM5IFITM10PRRT1PRRT2TUSC5TMEM91TMEM233SYNDIG1SYNDIG1L
Genes (12): IFITM3, TMEM91, PRRT1, PRRT2, SYNDIG1, IFITM1, SYNDIG1L, IFITM10, IFITM5, TRARG1, IFITM2, TMEM233
